Paper: PMC11740800
Gene lists read by software from the paper's tables and supplementary files (Rummagene). Names were converted to human gene symbols, whatever the organism studied; row order is not kept.

Column: mmc1.docx-0-No_4
Genes (10): C12orf57, C2, C3, C4A, C5, C6, C7, C9, PLAC8, SUPT20H

Column: mmc1.docx-0-No_6
Genes (7): CD82, CKLF, CNOT11, MIEN1, POLR3E, POLR3F, POLR3G
